Paper: PMC12171059
Source: Rummagene, which extracts columns of genes from supplementary tables. Genes are given as human symbols even where the study used another organism, and not in the table's order.

Column: MCO2-6-e70190-s001.docx-1-Gene
Genes (73): TP53, H1-3, CD83, CD70, MEF2B, DUSP2, EIF4A2, BCL2L1, ZFP36L1, EP300, PRRC2A, PRKDC, SGK1, DYSF, STAT6, ID3, CREBBP, WEE1, OSBPL10, ACTB, FOXC1, ETV6, PIM2, ARID1A, TNFAIP3, BTG1, STAT3, CD58, RYR3, KLHL14, TET2, SPIB, RFTN1, PACRGL, ETS1, INTS1, MYD88, TNK2, KMT2D, PRDM15, CDC50A, SOCS1, TBL1XR1, H1-5, MPEG1, ITPKB, TOX, IRF8, CD79B, PIM1, HLA-B, DTX1, NOTCH1, ACTG1, ZNF595, SETD1B, HLA-A, TNFRSF14, GRHPR, PRDM1, SPEN, NOTCH2, PRRC2C, EZH2, TBCC, NOL9, KLF2, CIITA, CDKN2A, NFKBIA, BTG2, JUNB, IRF4
